Paper: PMC9338929
Source: Rummagene, which extracts columns of genes from supplementary tables. Genes are given as human symbols even where the study used another organism, and not in the table's order.

Column: 41467_2022_32111_MOESM4_ESM.xlsx-Fig_4e_S_Fig_4a-ligand
Genes (202): ACTR2, ADAM12, ADAM15, ADAM17, ADAM28, ADAM9, ADCYAP1, ADM, AFDN, AGRN, AGTRAP, ANGPT2, ANXA1, APLN, APOD, APP, ARF1, AZGP1, B2M, BGN, BMP1, BMP2, BMP4, BMP5, BMP6, BMP7, BMP8B, BTC, C3, CALCA, CALM1, CALM2, CALM3, CALR, CCN1, CCN2, CCN3, CD14, CDH1, CGN, COL18A1, COL1A1, COL1A2, COL3A1, COL4A1, COL4A2, COL4A3, COL4A4, COL4A5, COL4A6, COL5A2, COL7A1, COL8A1, CSF1, CTF1, CXCL10, CXCL12, CXCL14, CXCL8, DCN, DLL4, EDIL3, EFEMP1, EFNA1, EFNB1, EFNB2, F13A1, FBN1, FGA, FGB, FGF1, FGF13, FGF2, FGF9, FGG, FN1, FYN, GAS6, GDF11, GDF7, GNAI2, GNAS, GRN, GSTP1, HBEGF, HLA-A, HLA-B, HLA-C, HLA-E, HLA-G, HMGB1, HRAS, HSP90AA1, HSP90B1, HSPG2, ICAM1, ICAM2, ICAM4, IGF1, IGF2, IGFBP4, IL18, INHBB, ITGB3BP, JAG2, JAM3, LAMA1, LAMA2, LAMA3, LAMA4, LAMA5, LAMB1, LAMB2, LAMB3, LAMC1, LAMC2, LGALS1, LGALS3BP, LGALS8, LIF, LTBP1, LTBP3, LUM, MDK, MFGE8, MFNG, MIF, MMP2, MMP7, NCAM1, NGF, NID1, NPNT, NRG3, NRG4, PDAP1, PDGFA, PDGFB, PDGFC, PDGFD, PGF, PIGF, PLAT, PLAU, PLG, POMC, PSAP, PSEN1, PTGS2, PTHLH, PTMA, PTN, PYY, RGMA, RGMB, RSPO3, S100A12, S100A4, S100A8, S100A9, SEMA3A, SEMA3B, SEMA3F, SEMA4C, SEMA4D, SEMA5A, SEMA6A, SEMA6D, SEMA7A, SERPINE1, SLIT3, SORBS1, SOST, SPP1, SPTAN1, ST6GAL1, TFPI, TGFA, TGFB1, TGFB2, TGFB3, TGM2, THBS1, THBS2, TIMP2, TIMP3, TLN1, TNC, TNFSF10, VCAM1, VCAN, VCL, VEGFA, VEGFB, VEGFC, VEGFD, VIM, VIP, VTN, WNT3, WNT5A, ZP3

Column: 41467_2022_32111_MOESM4_ESM.xlsx-Fig_4e_S_Fig_4a-receptor
Genes (136): ACVR1, ACVR1B, ACVR2A, ADCY1, ADCY8, ADCY9, ADORA1, ADRB2, AGER, AGTR1, ALOX5, APLNR, AR, AXL, BEX3, BMPR1A, BMPR2, CACNA1C, CALCRL, CANX, CD247, CD3G, CD4, CD44, CD46, CHRM3, CXCR2, CXCR4, EDNRA, EDNRB, EGFR, EPHB1, EPHB4, EPHB6, ERBB2, ERBB3, ERBB4, EZR, F2R, FGFR1, FGFR2, FGFR3, FGFR4, FLT1, FLT4, FZD4, FZD8, GP6, GPC1, GRIN2B, GRM5, GRM7, HLA-F, IGF1R, IL18R1, IL6ST, INSR, ITGA1, ITGA2, ITGA3, ITGA4, ITGA5, ITGA6, ITGA7, ITGA8, ITGA9, ITGAE, ITGAL, ITGAM, ITGAV, ITGAX, ITGB1, ITGB2, ITGB4, ITGB5, ITGB7, ITGB8, KDR, KIDINS220, KLRD1, LEPR, LIFR, LILRB2, LRP5, LRP6, LY96, MET, MSN, MYLK, NCSTN, NECTIN2, NEO1, NGFR, NOTCH1, NOTCH2, NOTCH4, NRP1, PDE1A, PDGFRA, PDGFRB, PLPP6, PLXNA2, PLXNB2, PTGDR, PTGER2, PTGER4, PTGIR, PTH1R, PTPRA, PTPRB, PTPRC, RACK1, RAMP1, RAMP2, RAMP3, RIPK1, ROBO1, ROBO2, RPSA, RYK, RYR2, S1PR3, SDC1, SDC2, SDC4, SIRPA, SMAD3, TBXA2R, TEK, TGFBR2, THY1, TLR2, TLR4, TNFRSF1A, TSPAN15, VIPR1
